Gene lists read by software from the paper's tables and supplementary files (Rummagene). Names were converted to human gene symbols, whatever the organism studied; row order is not kept.

Genes (6): HERPUD1 REST CRACR2A DAZAP2 UBQLN4 GAPDH
Column: 12951_2021_1147_MOESM1_ESM.docx-0-Symbol
Caption: using isoflurane prior to the abdominal operation. The liver was perfused with perfusion buffer (**1**)  Additional file 1: Table S1. Ingenuity Pathway Analysis-based profiles of DNA repair-related genes in HEK293 cells treated with MNPs@SiO2(RITC). Table S2. ICP-QMS and AAS data for Co and Fe quantification in 3 × 106 cells of HEK293, NIH3T3 and RAW 264.7 at 0.01 µg/mL MNPs@SiO2(RITC). Table S3. Quantitative real time PCR primer sequences for genes encoding DNA repair related genes. Fig. S1. Characterization of mouse primary liver cells. a Morphological analysis of isolated Kupffer cells, hepatocytes, and liver sinusoidal endothelial cells. Scale bar = 20 μm. Cell specific marker protein expression analysis for b F4/80 using flow cytometry, c albumin, and CD31 using immunoblotting. β-actin was used as the internal control. Fig. S2. (a) Physical layout and (b) schematic representation of the lab-made dSTORM setup. Following acronyms were used; L, laser; M, mirror; DCM, dichroic mirror; MS, mechanical shutter; NP, Nomarski prism; EM-CCD, electron-multiplying cooled charge-coupled device. Fig. S3. Plot of drift correction on the x- and y-axes with respect to frame illustrated with a fiducial marker. Images of raw, before drift correction and after drift correction. Fig. S4. a. The photo-switching rate constant koff was obtained by irradiation of 532 nm laser and monitoring the decrease in the fluorescence intensity over time. b. The photo-switching rate constant kon was obtained by simultaneous irradiation of the sample with 405 nm and 532 nm (200 mW/cm2) and monitoring the increase in the fluorescence intensity with time. Both koff and kon shows a linear dependence with illuminated intensities. Error bars represent the standard deviations of five measurements. c. Photoinduced restoration of RITC to fluorescence state with 405 nm activation laser. Fig. S5. Wide-field and dSTORM images of HEK293, NIH3T3, and RAW 264.7 cells incubated for 1 h with three different concentrations a. 0.1 µg/mL, b. 0.01 µg/mL, and c. 0.003 µg/mL of 50-nm MNPs@SiO2(RITC). Fig. S6. Wide-field and dSTORM images of HEK293, NIH3T3, and RAW 264.7 cells incubated for 3 h with three different concentrations a. 0.1 µg/mL, b. 0.01 µg/mL, and c. 0.003 µg/mL of 50-nm MNPs@SiO2(RITC). Fig. S7. The wide-field TIRF images of Fig. 1b. A single emitter is magnified and the consecutive images show the photo-switching events in the same spot and the corresponding Gaussian fitting for localizing the centroid of the individual NPs within diffraction-limited images. Fig. S8. The wide-field TIRF images of the RAW 264.7 cell incubated with 0.01 µg/mL of 50-nm MNPs@SiO2(RITC) for 5 h with a. serum free DMEM and b. PBS buffer. Fig. S9. Evaluation of cytotoxicity in MNPs@SiO2(RITC)-treated cells. MTS assay of MNPs@SiO2(RITC)-treated HEK293, NIH3T3, and RAW 264.7 cells. Cells were treated with 0.1 µg/mL, 0.3 µg/mL and 1.0 µg/mL MNPs@SiO2(RITC) for 12 h, followed by cell viability assessment using M [...]

Genes (68): ZNF775 KRR1 CROT REST GOLGA7B COX17 H4C6 DHX34 CFL1 NEFH MAPK8IP2 CLN8 USP25 ADIRF RAB37 HBP1 RFTN1 FA2H ROBO2 SART3 EXD3 HERPUD1 SLC38A4 KCNH6 HNF1A ZFP64 GAP43 TMEM107 UBQLN4 RAB1A UPP2 ERG28 ADRA1B CRACR2A TFG FFAR1 EWSR1 NKAIN2 CYB561D2 MRPS12 SEC24A SEZ6L SLC7A14 SUN2 CYB5B FMNL3 SYNE2 CCDC7 PDX1 DAZAP2 RRP15 SYNE1 SERPINI2 PPP2R2C XKR4 GLYAT USP44 ORAI2 RPS6KA5 STARD9 UNC119 RPS6KA6 SLC13A1 MAP4K2 RBM48 KCNRG CDK5RAP2 H3C6
Column: 12951_2021_1147_MOESM1_ESM.docx-1-Symbol

Paper: PMC8628397
